Paper: PMC13816237
Gene lists read by software from the paper's tables and supplementary files (Rummagene). Names were converted to human gene symbols, whatever the organism studied; row order is not kept.

Column: ADVS-9999-e78838-s002.xlsx-tRF_sense-Gene
Genes (621): AATF, ABCF1, ABCF2, ACADVL, ACTB, ACTG1, ACTL6A, ADNP, AFG3L2, AGAP3, AIMP1, AIMP2, ALB, ALDOA, ALYREF, ANAPC7, ANKZF1, ANXA2, AP2A1, AP2A2, AP2B1, AP2M1, AP3B1, AP3M1, AP3S1, APEX1, ARHGEF2, ASPH, ATP1A1, ATP2A2, ATP5F1A, ATP5F1B, ATP5F1C, ATP5PO, ATXN10, ATXN2L, AURKA, BAIAP2, BAIAP2L1, BCAS2, BCLAF1, BOP1, BRIX1, BTF3, BUB3, BYSL, CAPRIN1, CARS1, CAVIN1, CCDC124, CCDC47, CCDC86, CCN1, CCNK, CCNT1, CCT2, CCT3, CCT4, CCT5, CCT6A, CCT7, CCT8, CDC123, CDC40, CDC5L, CDK1, CDK11B, CDK9, CEBPZ, CHAF1B, CHERP, CHID1, CHLSN, CKAP4, CMAS, CMSS1, CORO1C, CPNE8, CPSF6, CPSF7, CRNKL1, CSE1L, CSNK1A1, CSNK2A1, CSNK2A2, CSTF3, DAP3, DARS1, DDRGK1, DDX1, DDX17, DDX18, DDX20, DDX21, DDX23, DDX24, DDX27, DDX28, DDX39B, DDX3X, DDX41, DDX42, DDX46, DDX47, DDX49, DDX5, DDX50, DDX54, DDX55, DDX6, DEK, DHX15, DHX16, DHX37, DIMT1, DKC1, DMAP1, DNAJA1, DNAJA2, DNAJA3, DNAJC21, DNAJC8, DNAJC9, DPM1, DRG1, EBNA1BP2, ECT2, EEF1A1, EEF1A2, EEF1D, EEF1G, EEF2, EEFSEC, EFTUD2, EHD2, EIF2A, EIF2AK2, EIF2B1, EIF2B2, EIF2B3, EIF2B4, EIF2B5, EIF2D, EIF2S1, EIF2S2, EIF2S3, EIF3B, EIF3C, EIF3CL, EIF3D, EIF3E, EIF3F, EIF3G, EIF3H, EIF3L, EIF3M, EIF4A1, EIF4A3, EIF4E, EIF4G2, EIF5, EIF6, ELAVL1, ELOA, ELP3, EMG1, EPB41L1, EPB41L2, ERCC2, ERCC3, ESYT2, ETF1, EXOC1, EXOC2, EXOC3, EXOC4, EXOSC10, EXOSC2, EXOSC5, EXOSC6, EXOSC9, EZR, FARSA, FARSB, FBL, FEN1, FIBP, FIP1L1, FKBP3, FMR1, FTSJ3, FUBP3, FXR1, G3BP1, G3BP2, GAPDH, GATAD2A, GATAD2B, GEMIN4, GLUD1, GLYR1, GNL2, GNL3, GNL3L, GPKOW, GTF2B, GTF2E2, GTF2H1, GTF2H4, GTF3C2, GTF3C3, GTF3C4, GTF3C5, GTPBP4, GTPBP8, H1-10, H1-5, HADHA, HADHB, HARS1, HBS1L, HDAC1, HDAC2, HDGFL2, HELLS, HMGB1, HMGB2, HMGB3, HMMR, HNRNPA0, HNRNPA1, HNRNPA2B1, HNRNPA3, HNRNPAB, HNRNPC, HNRNPD, HNRNPF, HNRNPH1, HNRNPK, HNRNPL, HNRNPLL, HNRNPM, HNRNPR, HNRNPU, HP1BP3, HSD17B10, HSD17B4, HSP90AB1, HSPA14, HSPA1B, HSPA5, HSPA8, HSPA9, HSPB1, HSPD1, IFI16, IFRD2, IGF2BP1, IGF2BP3, IK, IKBIP, ILF2, ILF3, IMPDH1, IMPDH2, JUP, KARS1, KHDRBS1, KIF2A, KIF2C, KIFC1, KLHDC4, KPNA2, KRR1, KRT1, KRT10, KRT14, KRT18, KRT2, KRT5, KRT6B, KRT7, KRT8, KRT9, LACTB, LARP1, LARP4, LARP7, LBR, LIMA1, LMNA, LMNB1, LONP1, LRRC47, LRRC59, LSG1, LTV1, LUC7L2, LUC7L3, LUZP1, LYAR, MAGEB2, MANF, MAP4, MARS1, MATR3, MCTS1, MED17, METAP1, METAP2, MFAP1, MICU1, MLLT1, MOGS, MORF4L1, MORF4L2, MPG, MRM3, MRPL16, MRPS2, MRPS22, MRPS27, MRPS31, MRPS34, MRPS35, MRPS5, MRPS7, MRPS9, MRTO4, MSH2, MSN, MTA1, MTA2, MTDH, MTPAP, MTREX, MYO1C, NAA15, NAA25, NACA, NARS1, NAT10, NDUFA9, NEMF, NF2, NFIC, NKRF, NMT1, NOA1, NOB1, NOC2L, NOC4L, NOL10, NOL6, NOL7, NOLC1, NOM1, NONO, NOP2, NOP53, NOP56, NOP58, NPM1, NSUN2, NSUN5, NUCLEOLIN, NUDT21, NUFIP2, NUSAP1, NXF1, ORC5, PA2G4, PABPC1, PABPC4, PACSIN3, PAK1IP1, PARP1, PAXBP1, PCBP2, PDAP1, PDIA5, PEG10, PES1, PFKM, PGAM5, PHB1, PHB2, PHF6, PHGDH, PKM, PKP3, PLK1, PLRG1, PNN, POLDIP3, POLR1B, POLR1C, POLR1E, POLR2E, POP1, PPAN, PPIB, PPP1R10, PRC1, PRDX1, PRMT5, PRP4K, PRPF19, PRPF3, PRPF31, PRPF4, PRPF40A, PRPF6, PRPS1, PSIP1, PTBP1, PTBP2, PTCD3, PUF60, PURB, PWP2, QARS1, RACGAP1, RACK1, RAD21, RALY, RARS1, RBM10, RBM14, RBM15, RBM17, RBM22, RBM25, RBM39, RBM4, RBM42, RBMX, RCC2, RDX, RECQL, RFC1, RFC2, RFC3, RFC4, RFC5, RIOK1, RIOK2, RIOX2, RPL10, RPL10A, RPL11, RPL13, RPL13A, RPL14, RPL15, RPL17, RPL18, RPL18A, RPL19, RPL3, RPL4, RPL5, RPL6, RPL7, RPL7A, RPL8, RPL9, RPLP0, RPN1, RPN2, RPS2, RPS3, RPS3A, RPS4X, RPS5, RPS6, RPS7, RPS8, RPS9, RPSA, RPUSD3, RRP1, RRP1B, RRP9, RSL1D1, RTCB, RTRAF, RUVBL1, RUVBL2, SACK1D, SARNP, SART1, SART3, SBDS, SDAD1, SEPTIN10, SEPTIN2, SEPTIN7, SEPTIN9, SERBP1, SF3A1, SF3A2, SF3A3, SF3B2, SFPQ, SFXN1, SGPL1, SHMT2, SLC25A10, SLC25A11, SLC25A13, SLC25A22, SLC25A3, SLC25A5, SLC3A2, SMARCA1, SMARCA5, SMARCB1, SMARCC1, SMARCD1, SMARCD2, SMARCE1, SMU1, SND1, SNRNP40, SNRNP70, SNRPA, SNRPA1, SNRPB, SNRPB2, SNRPN, SNW1, SPATS2, SPATS2L, SRP54, SRP68, SRP72, SRPK1, SRPRA, SRPRB, SRRM1, SRSF11, SRSF6, SRSF7, SRSF9, SSRP1, STT3A, SUN2, SUPT16H, SYNCRIP, TAF6, TARS1, TBL2, TBL3, TCEA1, TCERG1, TCP1, TECR, TEFM, TFAM, TFB1M, TFB2M, TFIP11, THOC1, THOC5, THOC6, THRAP3, TMA16, TMCO1, TMEM214, TMPO, TOMM34, TOP1, TPX2, TRA2B, TRIM25, TRMT10C, TSLIG3A, TSR1, TUBG1, TUFM, TXLNA, TXLNG, U2AF1, U2AF2, U2SURP, UBTF, UFL1, UHRF1, UPF1, UPF3B, UQCRC2, USP39, USP7, UTP14A, UTP15, UTP18, UTP4, VAPA, VDAC1, VDAC2, VRK1, VRK2, WARS2, WBP11, WDR3, WDR36, WDR6, WDR82, WTAP, XPO1, XRCC5, XRCC6, YARS1, YME1L1, YTHDF2, YY1, ZC3H11A, ZC3H14, ZC3H15, ZC3HAV1

Column: ADVS-9999-e78838-s002.xlsx-tRF_antisense-Gene
Genes (595): AATF, ABCF1, ABCF2, ACADVL, ACTA1, ACTB, ACTC1, ACTG1, ACTL6A, ACTR3, ADNP, AFG3L2, AIMP1, AIMP2, ALB, ALDOA, ANAPC5, ANAPC7, ANXA1, ANXA2, AP2A1, AP2A2, AP2B1, AP2M1, AP3B1, AP3M1, AP3S1, APEX1, API5, ARHGEF2, ASPH, ATAD3A, ATAD3B, ATP1A1, ATP2A2, ATP5F1A, ATP5F1B, ATXN2L, AURKA, BAIAP2, BAIAP2L1, BCLAF1, BOP1, BRIX1, BTF3, BUB3, BYSL, BZW2, CACYBP, CAPRIN1, CARS1, CAVIN1, CCDC124, CCDC47, CCN1, CCNB1, CCNK, CCT2, CCT3, CCT4, CCT5, CCT6A, CCT7, CCT8, CDC123, CDC27, CDC5L, CDC73, CDK1, CDK11B, CDK2, CDK7, CDK9, CEBPZ, CHERP, CHID1, CHLSN, CKAP4, CMAS, CMSS1, CORO1C, CPNE8, CPSF2, CPSF6, CSE1L, CSNK1A1, CSNK2A1, CSNK2A2, CSNK2A3, CTNNA1, DARS1, DDB1, DDOST, DDX1, DDX17, DDX18, DDX20, DDX21, DDX23, DDX27, DDX28, DDX39A, DDX39B, DDX3X, DDX41, DDX42, DDX46, DDX47, DDX49, DDX5, DDX50, DDX54, DDX55, DDX6, DEK, DHX15, DHX16, DHX37, DIMT1, DKC1, DNAJA1, DNAJA2, DNAJA3, DNAJC8, DNAJC9, DPM1, DRG1, EBNA1BP2, EEF1A1, EEF1A2, EEF1B2, EEF1D, EEF1G, EEF2, EEFSEC, EFTUD2, EHD2, EIF2A, EIF2AK2, EIF2B1, EIF2B2, EIF2B3, EIF2B4, EIF2B5, EIF2D, EIF2S1, EIF2S2, EIF2S3, EIF3B, EIF3C, EIF3CL, EIF3D, EIF3E, EIF3F, EIF3G, EIF3I, EIF3L, EIF3M, EIF4A1, EIF4A3, EIF4G2, EIF5, EIF6, ELAVL1, ELOA, EMG1, ENO1, EPB41L1, EPB41L2, ERCC3, ESYT2, ETF1, EXOC4, EXOSC10, EXOSC2, EXOSC7, EXOSC8, EZR, FARSA, FARSB, FBL, FEN1, FIP1L1, FKBP3, FMR1, FUS, FXR1, G3BP1, G3BP2, GAPDH, GATAD2A, GATAD2B, GEMIN4, GLUD1, GLYR1, GNL2, GNL3, GNL3L, GPKOW, GTF2B, GTF2H1, GTF2H4, GTF3C4, GTF3C5, GTPBP4, H1-1, H1-2, H1-3, H1-4, H1-5, HADHA, HADHB, HARS1, HBS1L, HDAC1, HDAC2, HDGFL2, HELLS, HMGB1, HMGB2, HMGB3, HMMR, HNRNPA0, HNRNPA1, HNRNPA2B1, HNRNPA3, HNRNPAB, HNRNPC, HNRNPF, HNRNPH1, HNRNPH2, HNRNPK, HNRNPL, HNRNPM, HNRNPR, HNRNPU, HP1BP3, HSD17B10, HSD17B4, HSP90AA1, HSP90AB1, HSPA14, HSPA1B, HSPA1L, HSPA5, HSPA6, HSPA8, HSPA9, HSPD1, IFI16, IGF2BP1, IGF2BP3, IK, IKBIP, ILF2, ILF3, IMPDH1, IMPDH2, JUP, KARS1, KHDRBS1, KIF2A, KIF2C, KPNA2, KRR1, KRT1, KRT10, KRT14, KRT16, KRT17, KRT2, KRT5, KRT6B, KRT6C, KRT7, KRT75, KRT79, KRT8, KRT9, LACTB, LARP1, LARP4, LBR, LIMA1, LMNA, LMNB1, LMNB2, LONP1, LRRC47, LRRC59, LTV1, LUC7L, LUC7L2, LUC7L3, LUZP1, LYAR, MAGEB2, MANF, MAP1S, MAP4, MAPRE1, MARS1, MATR3, MCTS1, METAP1, METAP2, MOGS, MORF4L1, MPG, MRPS27, MRTO4, MSH2, MSN, MTA1, MTA2, MTA3, MTDH, MTPAP, MTREX, MYO1C, NAA15, NAA25, NACA, NARS1, NAT10, NDUFA9, NEMF, NMT1, NOB1, NOC2L, NOL10, NOL7, NOLC1, NONO, NOP2, NOP53, NOP56, NOP58, NPM1, NSUN2, NSUN5, NUCLEOLIN, NUDT21, NUFIP2, NUSAP1, NXF1, PA2G4, PABPC1, PABPC4, PACSIN2, PACSIN3, PAK1IP1, PARP1, PAXBP1, PC, PCBP1, PCBP2, PCCB, PDAP1, PDIA5, PEG10, PES1, PGAM5, PGD, PHB1, PHB2, PHF10, PHF6, PHGDH, PKM, PKP3, PLK1, PLOD1, PLRG1, PNN, POLDIP3, POLR1B, POLR1E, POP1, PPIB, PPP1CA, PPP1CC, PRDX1, PRKAR2A, PRMT5, PRPF19, PRPF3, PRPF31, PRPF4, PRPF40A, PRPF6, PRPS1, PSIP1, PSPC1, PTBP1, PUF60, PWP2, PYM1, QARS1, RACK1, RALY, RARS1, RBBP4, RBBP7, RBM10, RBM14, RBM15, RBM17, RBM25, RBM39, RBM5, RBMX, RCC2, RDX, RECQL, RFC1, RFC2, RFC3, RFC4, RFC5, RIOK1, RIOK2, RIOX2, RPL10, RPL10A, RPL11, RPL13, RPL13A, RPL14, RPL15, RPL17, RPL18, RPL18A, RPL19, RPL3, RPL4, RPL5, RPL6, RPL7, RPL7A, RPL8, RPL9, RPLP0, RPN1, RPN2, RPS2, RPS3, RPS3A, RPS4X, RPS5, RPS6, RPS7, RPS8, RPS9, RRP1, RRP1B, RRP9, RSL1D1, RTCB, RTRAF, RUVBL1, RUVBL2, SACK1D, SART1, SEPTIN10, SEPTIN11, SEPTIN2, SEPTIN6, SEPTIN7, SEPTIN9, SERBP1, SERPINB3, SETD3, SF1, SF3A1, SF3A2, SF3A3, SF3B2, SFPQ, SFXN1, SGPL1, SHMT2, SLC25A10, SLC25A11, SLC25A12, SLC25A13, SLC25A3, SLC25A4, SLC25A5, SLC25A6, SLC3A2, SMARCA1, SMARCA5, SMARCC1, SMARCD1, SMARCD2, SMARCE1, SMU1, SND1, SNRNP40, SNRNP70, SNRPA, SNRPA1, SNRPB, SNRPB2, SNRPN, SNW1, SPATS2, SRP54, SRP68, SRP72, SRPK1, SRPK2, SRPRA, SRPRB, SRSF11, SRSF6, SRSF7, SSRP1, STRAP, SUN2, SUPT16H, SYNCRIP, TAF6, TARS1, TBL2, TBL3, TCEA1, TCERG1, TCP1, TECR, TFB1M, TFB2M, TFIP11, THOC1, THOC3, THOC5, THOC6, THRAP3, TMEM214, TMPO, TOMM34, TOP1, TPX2, TRMT10C, TSR1, TUBA1A, TUBA1B, TUBA1C, TUBA4A, TUBA8, TUBB, TUBB3, TUBB4B, TUBG1, TUBG2, TUFM, TXLNA, TXLNG, U2AF1, U2AF2, U2SURP, UBTF, UFL1, UHRF1, UPF1, UPF3B, UQCRC2, USP39, UTP15, UTP18, UTP4, VAPA, VDAC1, VDAC2, VIM, VRK1, VRK2, WBP11, WDR3, WDR36, WDR75, WDR82, XPO1, XRCC5, XRCC6, YARS1, YBX1, YBX3, YME1L1, YY1, ZC3H11A, ZC3H14, ZC3H15, ZC3HAV1
